Gene lists read by software from the paper's tables and supplementary files (Rummagene). Names were converted to human gene symbols, whatever the organism studied; row order is not kept.

Genes (5): PTK2, WT1, B2M, HNRNPA1, JAK2
Column: GHFBB-13-S98.nxml--Gene
Caption: all four groups. Central properties and descriptions of the critical nodes are shown in **Table 1**  Critical central nodes are presented. Descriptions are obtained from STRING database and summarized. K, BC, and CC correspond to degree, betweenness centrality, and closeness centrality respectivelyHNRNPA1JAK2PTK2WT1B2M

Paper: PMC7881401
